Paper: PMC12745203
Source: Rummagene, which extracts columns of genes from supplementary tables. Genes are given as human symbols even where the study used another organism, and not in the table's order.

Column: fmed-12-1644800.nxml-Table_2-Nearest_genes; Table_2.XLSX-Sheet1-Nereast_genes
Genes (17): PRIM2, SYNPR, PDE10A, CPAP, PDE4D, RBSN, SYT10, PRKN, NALF1, LCE5A, MUCL3, RBMS3, ZNF775, RNLS, ST8SIA3, NPAP1, SORL1
